Paper: PMC10918229
Gene lists read by software from the paper's tables and supplementary files (Rummagene). Names were converted to human gene symbols, whatever the organism studied; row order is not kept.

Column: mmc1.pdf-26-TNFSF9
Genes (15): BTN2A2 BTN3A1 BTNL3 CD160 CD47 CD70 CEACAM1 CTLA4 ICOSLG KIR2DL1 KIR3DL3 TDO2 TNFRSF4 TNFSF18 TNFSF4

Column: mmc1.pdf-26-MCM5
Genes (15): AFAP1L2 AGFG1 AKAP5 CD69 CXCL13 ENTPD1 HASPIN HECTD2 KCNK5 MYO7A RBPJ SARDH SRGAP3 TNFRSF18 ZBED2

Column: mmc1.pdf-27-CYBB
Genes (13): BTLA CD226 CD27 CD80 CD86 CD96 HAVCR2 IDO1 IL2RB LAG3 PDCD1 SELPLG TIGIT
